Source: Rummagene, which extracts columns of genes from supplementary tables. Genes are given as human symbols even where the study used another organism, and not in the table's order.

Genes (27): HTR1F, CHRNB3, UGT2B11, GABRA5, PPARGC1B, NLN, HSD3B2, GRM5, LONRF2, SCRG1, TPH1, CELSR1, DDR2, MRGPRX2, PMCH, PCP4, WNT8B, TERF2IP, OPN5, TUBA1A, AVPR1A, IGSF11, NRIP1, UGT8, HTR1D, ENO2, UGT2B4
Column: v1.xml-Table_4-Gene_Symbol

Paper: PMC3470853
